Paper: PMC9549686
Source: Rummagene, which extracts columns of genes from supplementary tables. Genes are given as human symbols even where the study used another organism, and not in the table's order.

Column: 12935_2022_2722_MOESM4_ESM.xlsx-Sheet1-Supplementary_Table_2_The_differentially_expressed_genes_between_high_and_low-risk_group
Caption: gene functions between different risk subgroups, we identified 355 DEGs (201 downregulated genes and 15**4**)  Additional file 4: Table S2. The differentially expressed genes between high and low-risk group
Genes (197): WSCD2 CDH16 TAGLN3 CNTFR IP6K3 S100A2 GPAM WDR72 CHGB CLCNKA BATF TFCP2L1 RIMS4 TPSB2 CRABP1 FCGBP IGFBPL1 GRAMD2A FAM234B PRSS2 KATNAL2 TMEM255A SELENOV SPIRE2 RAG2 IGF2 ERICH2 TFF3 CILP SORBS2 KRT17 MT1G IVL PVALB CD79A ARHGAP24 MYCL MZB1 HSD17B6 CD1A NPY MCEMP1 GPR83 TRIM58 CHI3L1 MT1M GJB6 SLC5A8 JCHAIN SCUBE3 CD207 IFTAP AVPR1A SGCD KCNK2 IQGAP2 EBF4 C2CD4B SMAD9 FIBCD1 LTB APOE GATA5 PSAT1 EDN3 TNFRSF11B CKM IYD ESPN ELAPOR1 DPY19L2 SIGLEC15 KHDRBS2 MPPED2 RBBP8NL PEG3 TRIB3 RETN SLC29A4 MATN2 ANKRD22 FHL1 MIOX HLA-DOA IL4I1 SLAMF7 HLF G0S2 LRP2 CCL19 CLDN2 RAP1GAP SYT12 C1QL2 GZMB ABTB3 RAMP1 DIO1 PRTG SLC5A5 SLC25A15 GABRB3 IGLL5 CXCL2 PDZRN4 KRT5 HGD SOD3 GRIN2C SLC19A1 CD3D CYP27B1 TMEM171 HLA-DQA1 DIO2 APOC1 MT1H KRT6A ARHGEF28 DGKI CLCNKB VGF NPPC S100B KRT14 CAPSL APOA1 ELMO1 CD7 TDRD9 IGFBP6 PAIP2B TPO LOC102724971 PLAU PKHD1L1 FAM167A GNA14 CDON PPARGC1A LGI3 FDCSP CSGALNACT1 PPY SYNDIG1 MT1F GLDC BMP8A OTOS TRPC5 ADM2 FCER1A PWWP3B SLC7A11 GLT8D2 ITPR1 PPARG HKDC1 SEMA3D GLDN CWH43 IPCEF1 SLC24A3 CD1E IL2RG POU2AF1 NCAM1 SLC27A4 FABP4 LGALS2 ZMAT4 NELL2 ABCC8 KIT MARCO PLA2R1 SLC26A4 SERTM1 HAS2 OGDHL HLA-DQB2 PRR15 SLC14A2 WNT4 TNFRSF17 TIMP1 CXCL13 UGT8 SCGB2A1 ERO1B KCNAB1 SLC26A7 GAP43 ALK COL9A3 SPX SLC4A4
